Paper: PMC5907401
Gene lists read by software from the paper's tables and supplementary files (Rummagene). Names were converted to human gene symbols, whatever the organism studied; row order is not kept.

Column: MI2018-9191743.nxml--Gene_name
Caption: then CBT-targeted inflammatory genes were analysed using MATLAB analysis technique. As shown in Supplemental **Table 1**  Nineteen significantly downregulated genes in the CBT-treated groups (fold change > 1.5) by CBTBCL2L1BIRC3CASP5CXCL1CXCL2HSP90AA1IL-1βIRF2MAPK12MEFVNFKB1NLRC5NLRX1NOD1P2RX7PANX1PTGS2TNFTNFSF11
Genes (19): HSP90AA1 TNF NLRC5 P2RX7 MAPK12 CXCL2 BCL2L1 NOD1 BIRC3 TNFSF11 PTGS2 IL1B NFKB1 IRF2 CXCL1 MEFV CASP5 PANX1 NLRX1
